Paper: PMC6930605
Source: Rummagene, which extracts columns of genes from supplementary tables. Genes are given as human symbols even where the study used another organism, and not in the table's order.

Column: molecules-24-04355.nxml--Enzyme
Caption: inhibitory potency of GlyΨ{PO2H-CH2}Ile-His-Lys-Gln THPI was initially examined for MMP-1, MMP-3, MMP-8, and MT1-MMP (**Table 1**)  Inhibition of matrix metalloproteinases (MMPs) by GlyΨ{PO2H-CH2}Ile-His-Lys-Gln THPI at 37 °CMT1-MMPMMP-8MMP-1MMP-3MMP-2MMP-9MMP-13
Genes (6): MMP13, MMP14, MMP2, MMP3, MMP8, MMP9
